Paper: PMC13005224
Source: Rummagene, which extracts columns of genes from supplementary tables. Genes are given as human symbols even where the study used another organism, and not in the table's order.

Column: v1.xml-Table_1-Gene
Genes (19): NCOA4 TFRC SLC25A37 SLC39A14 ABCB6 STEAP3 STEAP2 RRM2 SCD5 HMOX1 CP HFE LTF SLC40A1 SLC48A1 SFXN1 TMPRSS6 FLVCR2 UROS
